Paper: PMC5838208 (part 1 of 2)
Source: Rummagene, which extracts columns of genes from supplementary tables. Genes are given as human symbols even where the study used another organism, and not in the table's order.

Column: 12539_2018_285_MOESM1_ESM.xlsx-TSS_regions-Down_methylated_TSS_regions
Caption: Supplementary material 1 (XLSX 3588 KB)
Genes (67): ANGPT4, ANKRD22, AZU1, C1QC, C5AR1, CALHM1, CCL22, CCL3, CCL3L1, CCL3L3, CCL4L1, CCL4L2, CCR7, CD19, CD68, CEACAM8, CFD, CHI3L1, CHRNA6, CLIC3, CRB2, CSTA, CXCR3, ESPNL, FUT7, FXYD2, GPR151, GPR62, GPR65, HP, HSD17B6, IFI44, IL10, IMPG1, ITGAE, ITGAX, KRT17, LILRB3, LIPN, MPO, NKG7, OR11H6, OR2T4, OR51B6, OR56A1, OR5B17, OR5L2, OR5T3, OR8H1, PRDM11, PRF1, PRTN3, REG3A, S100A8, SCIMP, SIGLEC9, SLAMF6, SLC9A9, SLPI, TLR9, TMEM202, TREM1, TRIM69, TRPM2, TYR, UCN2, ZNG1E

Column: 12539_2018_285_MOESM1_ESM.xlsx-TSS_regions-Up_methylated_TSS_regions
Caption: Supplementary material 1 (XLSX 3588 KB)
Genes (751): ABAT, ABCA8, ABCA9, ACOX2, ACSM4, ADAM12, ADAM32, ADCY7, ADCY8, ADGRL4, ADRA1A, AFDN, AGBL4, AKR1C3, AKR1C8, AKR7L, ALDH1A1, ALG1L2, ALOX15B, AMT, ANGPT2, ANGPTL3, ANGPTL5, ANKMY1, ANKRD30B, ANKRD30BL, ANKUB1, ANO3, APOC1, AQP7, ARFGAP3, ARG1, ARHGAP32, ARHGEF5, ARL14, ASCL1, ASPN, ASXL3, ATF7IP2, ATOH1, ATP9A, ATXN3L, AURKC, AVP, BARHL2, BCO1, BHMT, BLCAP, BORCS7, BRINP2, BTNL3, BTNL8, C10orf53, C11orf52, C12orf42, C1orf185, C1orf210, C2orf80, CABCOCO1, CABLES1, CACNA1E, CACNA2D3, CADPS, CALCRL, CALN1, CAMK2A, CASP12, CATSPERT, CBLN4, CC2D2A, CCDC144A, CCDC152, CCDC158, CCDC196, CCDC30, CCDC81, CCL14, CCL4, CD164L2, CD200R1L, CD207, CD27, CD3G, CD52, CD8B, CDH1, CDH4, CDH7, CDH8, CDKL2, CEACAM16, CEL, CELF4, CENPV, CEP126, CEP15, CERS3, CFAP100, CFAP44, CFAP54, CHRNB4, CHST9, CKMT2, CLCN7, CLDN11, CLDN15, CLDN8, CLEC3B, CLIP3, CLVS2, CMYA5, CNGA4, CNKSR1, CNN3, CNTLN, CNTN1, COBL, COL25A1, COL26A1, COL4A4, CPA3, CRB3, CRHBP, CRIPTO, CRISP2, CRNN, CRTAC1, CRYBA1, CRYGS, CT47A1, CT47A6, CTAGE1, CTAGE9, CTF1, CUBN, CXCL5, CXCR6, CYP26C1, CYP2C9, CYP2E1, CYP3A7, CYYR1, DBX2, DCHS2, DDI2, DDIT4L, DDX43, DEFA5, DEFA6, DEFB108B, DEFB113, DEFB116, DEFB127, DEPP1, DHX32, DIO3, DLEU7, DMRTA1, DNAH1, DNAH5, DNALI1, DOK6, DPM2, DPP6, DPPA5, DPYS, DRD5, DSC3, DSG2, DUXA, ECT2, EDF1, EFCAB8, EFCAB9, ELAVL2, ELOVL2, EMX2, ENOSF1, ENPP5, ENTPD2, ENTPD3, EPHA5, EPHX3, EQTN, ERN2, ESRP2, ETV1, EXOSC2, EYA4, EYS, F2RL2, FAM124A, FAM162B, FAM177B, FAM217A, FAM219B, FANCD2OS, FASLG, FAT3, FAXDC2, FBP2, FBXL7, FDCSP, FEZF1, FGF12, FGF7, FGL1, FHIP2B, FIGLA, FIGN, FIMP1, FOLR2, FOXB2, FOXD4, FOXD4L1, FOXG1, FOXI2, FOXO3B, FOXR1, FREM2, FRRS1L, FRZB, FSTL5, FUT9, G6PC2, GABRA4, GABRG3, GAL3ST3, GALNT13, GALNT17, GALNT5, GASK1B, GBP1, GBP7, GBX2, GCM2, GDA, GDF2, GDF6, GJA9, GJD2, GKN2, GLIPR2, GLYATL1, GNMT, GPR149, GPR158, GPR18, GPR21, GPR26, GPR52, GPR75, GPR78, GRAMD2A, GRHL2, GRIA4, GRIK1, GRIK2, GRIN3A, GRM7, GRP, GSDMC, GSTM5, GSTT1, GTF2A1L, GYPA, GYPB, GYPE, H2AC25, H2BC26, HBQ1, HCN1, HCRTR2, HFE, HHIPL1, HHIPL2, HKDC1, HOOK1, HORMAD2, HOXC13, HOXD1, HOXD10, HOXD9, HS3ST2, HTR1B, HTRA4, ID4, IFI44L, IFNA7, IFNLR1, IGSF10, IHO1, IL2, INPP5J, IQCF3, IQCJ, IRF6, IRX1, IRX2, ISL1, ITGB6, ITLN1, IZUMO1, KCNA4, KCNB2, KCNE4, KCNG2, KCNH5, KCNH7, KCNK1, KCNK2, KCNN2, KCNQ2, KCNV1, KCTD11, KHDC3L, KLB, KLF1, KLHL31, KLHL34, KLHL38, KLRG1, KNSTRN, KRT33B, KRT34, KRT7, KRT72, KRT76, KRTAP10-10, KRTAP10-2, KRTAP20-4, KRTAP23-1, KRTAP4-2, KRTAP4-3, KRTCAP3, L1TD1, LACTB, LAD1, LAMA1, LCE1B, LEP, LHFPL3, LMTK1, LOXL1, LPAR4, LRATD1, LRIG3, LRIT3, LRRC3B, LRRC70, LRRTM1, LRRTM2, LUZP2, LYLDT1, LYVE1, LYZL6, MAGEB4, MAGI2, MARCHF11, MARVELD3, MBD5, MESP2, MFSD1, MFSD6L, MILR1, MINDY4, MIP, MIPOL1, MLANA, MOS, MOV10L1, MPHOSPH9, MPL, MROH1, MS4A5, MSMP, MSS51, MTCL1, MTMR7, MTNR1A, MTNR1B, MTUS2, MTX3, MXRA5, MYCT1, MYL11, MYOD1, MYOM1, NAALAD2, NALF1, NAT8, NCKAP1, NECAB1, NEFM, NELL2, NETO1, NFIB, NKAPL, NKX2-6, NLRP2, NMBR, NNAT, NOL4, NOS3, NR2F2, NRIP2, NRK, NRSN1, NSD1, NSUN7, NTRK2, NUP188, NUP210L, NYNRIN, NYX, OPRK1, OR10P1, OR11G2, OR13H1, OR14A16, OR1B1, OR1C1, OR1D2, OR1S1, OR2C3, OR2F1, OR2L2, OR2M3, OR2T11, OR2T12, OR2T5, OR4E2, OR4F15, OR4K1, OR4K17, OR4N5, OR4S2, OR51B5, OR51D1, OR51Q1, OR52B6, OR52E8, OR52H1, OR52I1, OR52N1, OR5AP2, OR5B21, OR5C1, OR5H14, OR6C4, OR6C70, OR6C75, OR6K6, OR6M1, OR6S1, OR6X1, OR7A10, OR7C1, OR7E24, OR8K3, OR9A2, OR9I1, OTOL1, OTOP3, OXT, P2RX7, PABPC1L2A, PAMR1, PARVA, PATE2, PCDH10, PCDH17, PCDH8, PCDHA12, PCDHA13, PCDHA6, PCDHAC1, PCDHB3, PCDHB4, PCDHGA3, PCDHGA4, PCDHGA5, PCDHGA6, PCDHGA8, PCDHGB4, PCDHGB5, PDZRN3, PECAM1, PGAM4, PGAP4, PGBD3, PGBDF, PHYHIPL, PID1, PKD2, PKD2L1, PKDREJ, PKP2, PLA2R1, PLCXD3, PLEK2, PLET1, POPDC2, POTEC, POTED, POU2AF1, POU4F2, PP2D1, PPIAL4G, PRAMEF2, PRAMEF20, PRAMEF22, PRAMEF4, PRDM5, PRDM8, PRKG1, PRLHR, PROX1, PROZ, PRR23A, PRR23C, PRR30, PRSS1, PRSS50, PRSS58, PSAT1, PSMA8, PTCHD3, PTGDR, PTPN20, PTPRR, PTPRZ1, PXDNL, PYGO1, R3HDM2, RAD51AP2, RANBP3L, RASEF, RASL11B, RBMXL2, REC8, REP15, RESP18, RFX6, RGS22, RHCE, RHD, RIC3, RIN2, RIPOR2, RLN1, RNASE10, RNASEL, RNF180, RPE65, RPS17, RSPH10B, RSPH10B2, RSPH6A, RSPH9, RTKN, RWDD3, RYR2, RYR3, SACK1B, SACK1F, SALL4, SCAND3, SCARF1, SCG5, SCGN, SCN10A, SCN1A, SDHAF1, SDR42E1, SEC14L2, SELENOP, SERPINB9, SGIP1, SH2D7, SHE, SIAH3, SIMC1, SLC10A5, SLC14A2, SLC15A5, SLC1A1, SLC22A13, SLC22A25, SLC25A2, SLC25A21, SLC25A52, SLC27A5, SLC2A4RG, SLC30A4, SLC35D2, SLC35G1, SLC38A4, SLC51A, SLC5A2, SLC6A15, SLC6A3, SLC6A8, SLIT2, SLN, SNAP91, SOX1, SOX11, SOX14, SPACA1, SPANXN5, SPATA18, SPATA31A5, SPATA31A7, SPHKAP, SPIC, SPIN2A, SPINK1, SPINK9, SPMAP1, SPMIP2, SPON2, SPRED3, SRD5A2, SRY, SSTR1, ST6GAL2, ST6GALNAC5, STAC3, STARD6, STON2, SULT4A1, SUSD5, SYCE1, SYCP2, SYN2, SYT10, SYT9, TAAR8, TACR3, TAF1L, TAGLN, TAL1, TANC2, TAS2R31, TAS2R39, TAS2R41, TAS2R7, TAS2R8, TBC1D12, TBC1D3B, TBX20, TCAP, TDO2, TDRD5, TDRD9, TDRP, TEDDM1, TEK, TERT, TFAP2E, THSD4, TIE1, TJP1, TLL1, TLN2, TLX3, TMCO2, TMEM125, TMEM132C, TMEM132D, TMEM182, TMEM204, TMEM245, TMPRSS11A, TMPRSS11D, TMPRSS12, TMPRSS2, TP53TG3B, TPTE, TPTE2, TRDMT1, TRIM75, TRPA1, TRPC6, TSPAN12, TSPYL5, TSSK4, TTR, TUBB1, TVP23A, UCN, UGT1A10, UGT1A7, UGT1A8, UGT1A9, UGT3A1, UGT8, UNC5C, UNC5D, UNC80, UPB1, UPP2, UTS2, VAX1, VGLL2, VN1R5, VSTM2A, VSTM4, VWC2, VWF, WNK1, WNT2, WNT5A, XKR3, XKR6, ZBTB8B, ZC2HC1B, ZFP14, ZFP2, ZFP42, ZIC1, ZIC5, ZNF100, ZNF106, ZNF112, ZNF154, ZNF208, ZNF214, ZNF229, ZNF287, ZNF300, ZNF354C, ZNF439, ZNF45, ZNF454, ZNF501, ZNF550, ZNF560, ZNF578, ZNF595, ZNF608, ZNF675, ZNF718, ZNF732, ZNF737, ZNF804B, ZNF835, ZNF875, ZPBP2, ZSCAN1

Column: 12539_2018_285_MOESM1_ESM.xlsx-TSS_regions-At_least_medium_up_methylated_TSS_regions
Caption: Supplementary material 1 (XLSX 3588 KB)
Genes (298): ABCA9, ACOX2, ADAM12, ADCY7, AKR1C8, ALDH1A1, ALG1L2, ALOX15B, AMT, ANGPT2, ANKRD30BL, APOC1, AQP7, ARHGAP32, ARL14, AURKC, AVP, BHMT, C11orf52, C1orf185, C2orf80, CABCOCO1, CADPS, CALCRL, CASP12, CATSPERT, CBLN4, CCDC152, CCDC196, CCDC81, CCL4, CD27, CDH8, CERS3, CFAP44, CHRNB4, CKMT2, CLEC3B, CMYA5, CNGA4, CNKSR1, CRHBP, CRIPTO, CRISP2, CRNN, CRYGS, CT47A1, CT47A6, CTAGE9, CTF1, CXCL5, CYP26C1, CYP2C9, CYP2E1, DEFA5, DEFB116, DEFB127, DHX32, DLEU7, DNAH1, DNALI1, DPP6, DRD5, DUXA, ERN2, FANCD2OS, FAT3, FBXL7, FDCSP, FGF7, FGL1, FIGLA, FIGN, FOXD4, FOXD4L1, FOXG1, FOXI2, FOXR1, FRRS1L, GALNT5, GASK1B, GBP7, GBX2, GDF2, GJA9, GPR26, GPR75, GRAMD2A, GRIK1, GRIK2, GRM7, GTF2A1L, GYPA, GYPE, HORMAD2, HOXD9, HTR1B, HTRA4, ID4, IFI44L, IGSF10, IHO1, IL2, IQCF3, ISL1, IZUMO1, KCNA4, KCNE4, KCNG2, KLF1, KLHL31, KLRG1, KRT33B, KRT72, KRTAP4-2, KRTCAP3, L1TD1, LACTB, LAD1, LEP, LOXL1, LRATD1, LRIT3, LRRC70, LRRTM2, LUZP2, LYZL6, MAGEB4, MARCHF11, MBD5, MFSD6L, MILR1, MOV10L1, MPHOSPH9, MPL, MSMP, MTCL1, MTMR7, MTNR1A, MTNR1B, MYCT1, NAT8, NEFM, NKAPL, NKX2-6, NLRP2, NNAT, NOL4, NOS3, NRIP2, NRK, NUP210L, OPRK1, OR10P1, OR11G2, OR14A16, OR1B1, OR1C1, OR1S1, OR2L2, OR2M3, OR2T12, OR4K1, OR4N5, OR4S2, OR51D1, OR52H1, OR52N1, OR5H14, OR6C4, OR6C75, OR6M1, OR7A10, OR7E24, OR8K3, OR9A2, OTOL1, OXT, PATE2, PCDH17, PCDH8, PCDHA12, PCDHA6, PCDHAC1, PCDHB3, PCDHGA3, PCDHGA4, PCDHGA5, PCDHGA6, PCDHGA8, PCDHGB4, PCDHGB5, PDZRN3, PGAP4, PHYHIPL, PKDREJ, PLCXD3, POU2AF1, PP2D1, PPIAL4G, PRAMEF2, PRAMEF20, PRAMEF22, PRDM8, PRLHR, PRR23A, PRSS50, PSMA8, PTCHD3, PTPN20, PXDNL, R3HDM2, RAD51AP2, RANBP3L, RBMXL2, REP15, RHD, RIC3, RIN2, RNASE10, RSPH10B, RSPH10B2, RYR2, SALL4, SCG5, SCGN, SCN10A, SCN1A, SGIP1, SH2D7, SIAH3, SIMC1, SLC15A5, SLC25A2, SLC25A21, SLC25A52, SLC38A4, SLC51A, SNAP91, SOX11, SPACA1, SPANXN5, SPATA31A5, SPATA31A7, SPIC, SPIN2A, SRD5A2, SRY, STON2, SULT4A1, SYT10, TAAR8, TACR3, TAGLN, TANC2, TAS2R41, TCAP, TDRD5, TEK, TERT, TFAP2E, TLN2, TLX3, TMEM125, TMEM132C, TMEM204, TMPRSS12, TP53TG3B, TPTE2, TRPC6, TSPYL5, TTR, TVP23A, UCN, UGT1A9, UGT3A1, UGT8, UNC5D, UPB1, UTS2, VN1R5, VSTM2A, VWF, ZFP14, ZFP2, ZFP42, ZIC1, ZIC5, ZNF208, ZNF300, ZNF454, ZNF560, ZNF578, ZNF595, ZNF608, ZNF718, ZNF732, ZNF875

Column: 12539_2018_285_MOESM1_ESM.xlsx-TSS_regions-At_least_high_up_methylated_TSS_regions
Caption: Supplementary material 1 (XLSX 3588 KB)
Genes (83): ACOX2, ALDH1A1, ALOX15B, ANGPT2, APOC1, AVP, CABCOCO1, CASP12, CATSPERT, CCDC152, CCDC81, CFAP44, CMYA5, CNKSR1, CRHBP, CRIPTO, CRISP2, CTAGE9, CYP26C1, DHX32, FGF7, FOXD4, FOXD4L1, FOXR1, FRRS1L, GPR75, GRIK2, HORMAD2, HTRA4, IFI44L, IL2, KCNE4, KLHL31, KRTCAP3, L1TD1, LOXL1, MARCHF11, MFSD6L, MTMR7, MTNR1A, MTNR1B, MYCT1, NNAT, NRIP2, OR1B1, OR2L2, OR4K1, OXT, PATE2, PCDHAC1, PCDHGA6, PCDHGA8, PCDHGB5, PDZRN3, PRR23A, PRSS50, PSMA8, REP15, RHD, RSPH10B, RSPH10B2, SCG5, SCGN, SIAH3, SLC25A2, SLC38A4, SLC51A, SPACA1, SPIN2A, TAGLN, TEK, TFAP2E, TMEM204, TMPRSS12, TVP23A, UNC5D, UPB1, VWF, ZNF208, ZNF300, ZNF454, ZNF595, ZNF718

Column: 12539_2018_285_MOESM1_ESM.xlsx-TSS_regions-Extreme_high_up_methylated_TSS_regions
Caption: Supplementary material 1 (XLSX 3588 KB)
Genes (27): ACOX2, ALDH1A1, ALOX15B, CASP12, CCDC81, CFAP44, CMYA5, CRHBP, CRIPTO, CYP26C1, DHX32, FGF7, HORMAD2, HTRA4, KRTCAP3, MFSD6L, MTMR7, MYCT1, OXT, PCDHGA6, RHD, RSPH10B, RSPH10B2, SCG5, SIAH3, SLC38A4, SPACA1

Column: 12539_2018_285_MOESM1_ESM.xlsx-Body_regions-Down_methylated_Body_regions
Caption: Supplementary material 1 (XLSX 3588 KB)
Genes (83): BIK, BLVRA, C6orf58, CCIN, CCL3, CD300C, CEACAM8, CHMP1B, CPXCR1, CRYBB1, CYLC2, CYP8B1, DNAJB5, FFAR3, FUT4, FUT7, FXYD2, GNGT1, GRAP2, HCST, IFNL1, IL18, IL2, KRTAP12-4, KRTAP15-1, KRTAP5-11, KRTAP5-6, KRTAP9-2, LCE3A, LCE3E, LGALS9B, LILRA5, LY96, MPDZ, MROH9, MYO1A, NCF4, OLAH, OR10G8, OR10S1, OR10W1, OR2A7, OR4C3, OR4D2, OR4F6, OR51A7, OR51B6, OR51L1, OR56A4, OR5AS1, OR5M1, OR5M10, OR6M1, OR6Q1, OR8H3, OR8K5, OR9G1, OR9G9, PDE6H, PGLYRP4, PRAMEF6, PRM3, PSG6, PSG7, REG3A, RNASE2, RNASE3, RNF167, S100A8, SERPINB1, SLCO1B1, SMR3A, TAS2R40, TBC1D3, TBC1D3B, TBC1D3F, TBC1D3G, TNFRSF4, TNFSF14, TRIM73, TRIM74, VPREB1, ZNF676

Column: 12539_2018_285_MOESM1_ESM.xlsx-Body_regions-Up_methylated_Body_regions
Caption: Supplementary material 1 (XLSX 3588 KB)
Genes (716): ABCC10, ABRA, ACAP1, ACOT6, ACSM1, ACSM2A, ACTC1, ADAM30, ADGRF1, ADGRL4, ADH7, ADIPOQ, ADNP2, AFM, AGAP2, AJM1, AKAP14, AKR1C4, AKR1C8, ALDOB, AMY2A, ANAPC16, ANGPTL5, ANKRD1, ANKRD18A, ANKRD20A1, ANKRD30B, ANKUB1, ANO5, AP1S2, APBB1IP, ASAH2B, ASB11, ASB12, ASB17, ASCL3, ASXL3, AVPR1B, AWAT1, B3GALT2, B3GNT9, B4GALNT2, B4GALT4, BCKDK, BCL2L2, BFAR, BHLHA9, BHMT, BLID, BSPH1, BTBD3, C10orf120, C10orf67, C12orf42, C14orf39, C17orf58, C17orf78, C1D, C1QL3, C1QTNF9, C1S, C1orf146, C3orf49, C5, C5orf58, C9orf85, CA1, CARTPT, CASP12, CATSPERQ, CATSPERT, CAVIN4, CBLN4, CCDC175, CCDC178, CCDC68, CCDC7, CCDC81, CCDC91, CCL19, CCL7, CCR5, CD164L2, CD2, CD200R1L, CD40LG, CD52, CDKL2, CEACAM18, CEACAM20, CEP250, CEP295, CFAP141, CFAP91, CFH, CHRM1, CHRM2, CHRM4, CHRNA9, CHRND, CIART, CILK1, CIZ1, CKMT1A, CLDN15, CLDN20, CLTRN, CMC2, CNTF, COX6A2, CRB3, CRHBP, CRIPTO, CSAG1, CSE1L, CTNNBIP1, CTXN2, CTXN3, CWH43, CXADR, CXorf66, CYP3A7, CYP4X1, CYP7A1, DCLRE1A, DDX25, DDX43, DDX53, DDX6, DEFB114, DEFB124, DHX32, DMGDH, DMRTA1, DMRTC1, DMRTC1B, DNALI1, DNHD1, DOLK, DPYS, DRD4, DRD5, DSC3, DSPP, DUOXA1, DYDC1, EDDM3A, EDNRA, EFEMP1, ELAC1, ENPP5, EPHA5, EPHX2, EPS8L3, EPYC, EQTN, ERN2, EYA2, F2RL1, F8A1, FABP1, FAHD2B, FAM174C, FAM216B, FAM217A, FAM24A, FAM81B, FAM9B, FANCD2OS, FASTKD3, FAXDC2, FBLL1, FBXO40, FCER1A, FCGR2B, FDCSP, FERD3L, FGD4, FLACC1, FLRT2, FOXA2, FOXD4, FOXD4L1, FOXD4L5, FOXD4L6, FOXE3, FOXG1, FOXM1, FUT9, FXYD4, FZD1, FZD2, G0S2, G3BP1, GALM, GALNT8, GATA2, GBX2, GDF1, GDPD4, GEMIN7, GIMAP2, GJA10, GKN2, GLP2R, GLT8D2, GLYAT, GLYATL1, GNRH1, GNRHR, GOLGA6L10, GPHB5, GPR101, GPR149, GPR15, GPR21, GPR25, GPR32, GPR52, GPR6, GPR65, GPR75, GPRASP3, GRIA2, GRP, GSDMC, GSTA5, GSTT4, GSX1, H2BC1, H2BC13, H2BC14, H2BC26, H3C6, H4C6, HACL2, HBB, HDGFL3, HEATR9, HENMT1, HIC1, HLA-DMA, HLCS, HLF, HMGCS1, HOOK1, HOXC4, HOXD12, HPX, HSD11B1, HSPA2, HSPB6, HTR1B, HTR1E, HTRA4, ID4, IFI44, IFT52, IGIP, IHO1, IL33R, INPP5F, INSL4, INSL5, INSYN2B, IQCF2, IRX2, JAK1, KBTBD2, KCNA4, KCNC2, KCNH7, KCNJ1, KCNJ3, KIF27, KIR2DS4, KIR3DL3, KLF17, KLHDC8B, KLHL34, KLRC1, KLRC4, KPLCE, KRABD2, KRT12, KRT26, KRT39, KRTAP10-3, KRTAP19-2, KRTAP19-6, KRTAP20-3, KRTAP25-1, KRTAP4-4, KRTCAP3, LCE6A, LCTL, LDAF1, LDAH, LEFTY1, LHFPL4, LIPF, LIPI, LRAT, LRATD1, LRRC18, LRRC3B, LRRC42, LRRC70, LRRC8B, LRRTM1, LRRTM2, MAGEB3, MANEAL, MAOA, MAP3K12, MAP4K2, MARCHF11, MCRS1, MCUR1, MELK, MFAP2, MFSD6L, MGAT4C, MIPOL1, MMP20, MOG, MORN2, MOXD1, MPHOSPH9, MPZL2, MRPL39, MRPL42, MRRF, MS4A14, MS4A2, MS4A5, MSANTD3, MST1, MSTN, MT1F, MTCH1, MYCT1, MYH1, MYH8, MYO1G, NAB1, NACA2, NAP1L1, NAP1L5, NAT1, NAT8, NBPF11, NCF1, NCOA1, NCOA6, NEFH, NEFM, NETO1, NEUROG3, NFE2L3, NHLRC1, NICN1, NKAPL, NMBR, NOL4, NPNT, NPY2R, NRBP1, NRK, NT5C1B, NUTM2F, OR10AD1, OR10J5, OR10K1, OR11H4, OR11H6, OR11L1, OR13C4, OR13F1, OR13H1, OR14A16, OR1C1, OR1S1, OR2A12, OR2A14, OR2A25, OR2AT4, OR2G3, OR2T10, OR2T2, OR2T33, OR2T8, OR4C12, OR4C16, OR4F15, OR4K13, OR4K15, OR4K17, OR4L1, OR4M2, OR4N2, OR4N5, OR4Q3, OR51V1, OR52A1, OR52B6, OR52E4, OR52E6, OR52I2, OR52K2, OR5AC2, OR5D16, OR5H1, OR5J2, OR5K2, OR6C1, OR6K2, OR6K3, OR7A10, OR7D2, OR8H1, OR8S1, OR8U1, OR9A2, OXT, PAFAH1B2, PAGE2, PARP6, PATE1, PBRM1, PCDH10, PCDHA1, PCDHA10, PCDHA11, PCDHA12, PCDHA13, PCDHA2, PCDHA3, PCDHA4, PCDHA5, PCDHA6, PCDHA7, PCDHA8, PCDHA9, PCDHAC2, PCDHB12, PCDHB13, PCDHB15, PCDHB2, PCDHB3, PCDHB4, PCDHB5, PCDHB6, PCDHB7, PCDHB9, PCDHGA1, PCM1, PDZK1, PECR, PENK, PF4, PF4V1, PFN3, PGLYRP3, PHYHIPL, PIGZ, PIK3R1, PKIG, PLA2G2E, PLA2G4D, PLAAT1, PLAC1, PLEKHF2, PLSCR4, PNMA1, POTEM, POU3F4, POU4F2, POU4F3, PPIG, PPIP5K1, PPP1R1B, PPP1R2B, PPP1R3G, PRAMEF13, PRAMEF14, PRB3, PRLHR, PRR20A, PRR20B, PRR20C, PRR20D, PRR20E, PRR21, PRR23A, PRR23B, PRSS53, PSIP1, PSKH2, PSMA8, PTCHD3, PTF1A, PTGDR2, PTGFR, PTGR1, PTH, PTN, PXYLP1, RAB42, RASL11B, RBM46, RBP2, RDX, REP15, RERGL, RFX6, RGN, RGS13, RGSL1, RHBDL2, RIMKLB, RIPPLY1, RLBP1, RLN1, RLN2, RNASE8, RNF14, RNF214, RPRM, RPS21, RUMY4, S100A1, S1PR3, SAP25, SCG3, SCRG1, SERPINB12, SERPINB2, SERPINB7, SESTD1, SFTPA1, SH3YL1, SIGLEC5, SKIC8, SLC15A5, SLC16A7, SLC17A3, SLC18A3, SLC19A3, SLC22A7, SLC25A2, SLC25A42, SLC25A52, SLC26A7, SLC30A8, SLC35D2, SLC38A4, SLC5A7, SLC6A15, SLFN13, SLFN14, SLITRK2, SLMAP, SMCO4, SNAPC4, SNCG, SOCS2, SOD3, SOWAHA, SOX1, SOX10, SOX11, SOX17, SOX9, SP110, SPATA1, SPDYE8, SPHKAP, SPIN2A, SPINK1, SPRR1A, SPRR2A, SPRR2E, SPRR2F, SRGAP2, SRRM5, SRY, SSMEM1, SST, SSTR1, ST13, ST8SIA3, STK33, STON1, STRBP, STXBP6, SUCNR1, SULT4A1, SYCP2, SYT10, TAAR9, TAC1, TACR3, TAS2R14, TAS2R20, TAS2R3, TAS2R38, TAS2R4, TAS2R50, TAS2R9, TCEANC2, TCHHL1, TDRD7, TEK, THNSL1, TIGD4, TIMM10, TLL1, TLR1, TM4SF18, TMEM171, TMEM176B, TMEM185B, TMEM61, TMEM86B, TMPPE, TMPRSS12, TNP1, TP53, TPM2, TPTE2, TRADD, TREML4, TRIM48, TRIM7, TRPA1, TSPAN10, TSSK6, TTLL13, TXNDC8, UCN, UGT3A1, UIMC1, UQCRHL, URAD, USP50, UTF1, UTP14C, UTS2, VCX2, VGLL2, VIL1, VN1R5, VPS54, VSIG8, VSTM2A, WDR54, WIPF2, WT1, XCL1, XPO7, XPOT, YWHAB, ZBED2, ZBTB34, ZFP2, ZFP30, ZFP37, ZFX, ZMAT1, ZNF107, ZNF112, ZNF154, ZNF165, ZNF175, ZNF18, ZNF208, ZNF214, ZNF232, ZNF274, ZNF280A, ZNF300, ZNF333, ZNF382, ZNF404, ZNF420, ZNF439, ZNF45, ZNF468, ZNF497, ZNF501, ZNF507, ZNF510, ZNF525, ZNF534, ZNF544, ZNF550, ZNF575, ZNF578, ZNF595, ZNF609, ZNF626, ZNF649, ZNF667, ZNF675, ZNF679, ZNF71, ZNF735, ZNF738, ZNF75A, ZNF765, ZNFX1, ZNG1F, ZPBP2, ZSCAN4, ZYG11A
